Paper: PMC5367022
Source: Rummagene, which extracts columns of genes from supplementary tables. Genes are given as human symbols even where the study used another organism, and not in the table's order.

Column: marinedrugs-15-00065.nxml--Gene
Caption: and U6snRNA for miRNA. Sequences of primers used for detection mRNA are listed in **Table 1**  Sequence of primers used for detection of chosen genesBaxR:Bcl-2p21p53c-MyccyclinD1survivinMMP7MT1-MMPGAPDH
Genes (6): BCL2, GAPDH, MMP14, MMP7, MYC, TCEAL1
